Paper: PMC11804112
Gene lists read by software from the paper's tables and supplementary files (Rummagene). Names were converted to human gene symbols, whatever the organism studied; row order is not kept.

Column: Table_1.xlsx-Sheet1-Gene
Genes (234): SGCE, CNFN, ALDH16A1, KLF12, TYSND1, SLC17A7, PAFAH1B3, SUPT20H, DYDC1, PTOV1, ATP8A1, YAP1, PPA1, ZNF428, TC2N, KCNN4, PLXNA2, ZNF45, NAPSA, ADM5, CATSPERB, UBE2G1, FBXO39, PON3, EHBP1L1, GRXCR1, OAF, MEGF8, TTC8, ARB2A, PYGM, FAM89B, KASH5, ZNF575, MYBBP1A, SYVN1, FOXN3, ZNF404, NPFFR1, ATXN3, ZNF839, EML1, FCGRT, ANKFY1, PNKP, WDR20, PCNX3, PEG10, RNASEH2C, LTBP3, SH2D4B, CPSF2, TLCD5, ARL2, EFCAB11, EML5, ZNF576, PDK4, TRPC6, LYPD5, LRRC4B, NEUROG3, TECPR2, GFY, NUP62, HK1, FAU, CDC42EP2, CIC, NOSIP, GSK3A, CASD1, TEKT1, GRIK4, SHISA3, MYH14, FUZ, PRRG2, TSPAN15, MBL2, KIAA0825, POU2F3, SLC13A5, LGMN, TBC1D17, AKT1S1, JOSD2, PIH1D1, PPP1R9A, TMEM145, MED25, IRGQ, PINLYP, CCNK, SYT3, SCYL1, CADM4, CEACAM1, CDCA5, IZUMO2, MYBPC2, CINP, RPL13A, SLC24A4, MED31, TRIP11, CD177, EIF4EBP2, ATF5, EHD1, SETD3, KAT5, FAM241B, SMTNL2, SPNS2, ASPDH, ZZEF1, DPF2, BATF2, CPT1C, DYDC2, COL1A2, PPP2R5C, ZCCHC24, SF1, SMG9, LRRC20, CYP46A1, TECTA, MEN1, BCL11B, MOK, SIGLEC11, DYNC1H1, CXCL17, RCN3, MAP4K2, CDC42BPG, PLAUR, SPDYC, IRF3, SFTPD, CCDC85C, GARIN5A, ARHGEF12, SLC25A45, VPS51, TXNDC17, POLA2, MAP3K11, HSP90AA1, FLT3LG, HHIPL1, ETHE1, GPHA2, TIGD3, ANXA11, SAC3D1, NODAL, NRXN2, GGT6, ERF, FRMD8, CAPN1, KIAA0753, KLF5, TMEM254, COL13A1, PPIF, PRR12, MAT1A, ZNRD2, ATG2A, SAR1A, TSPAN14, VRK3, LRP1B, TBCEL, TSKS, TEX101, XAF1, BCL2L12, SHANK1, PPP2R5B, PHLDB3, CYB5D2, ZFPL1, SNX15, NR2F1, AIFM2, PRMT1, POLD1, ASB4, XRCC1, CATSPERH, ZNF283, CEP126, AIPL1, RIN3, PRR19, PITPNM3, PTH2, RELA, SCAF1, ZMIZ1, IL4I1, MRPL49, KCNK7, SPNS3, NAALADL1, SIPA1, ZNHIT2, PRXL2A, LYPD3, PON1, RASGRP2, SPIB, TRPC4, DIO3, LIPE, NR1H2, ZNF473, EMC10, HKDC1, PTBP2, RRAS, AP2A1, TM7SF2, FBLN5, TACR2, POSTN, ANGPTL5, RPS11, PON2

Column: Table_2.xlsx-Sheet1-Gene
Genes (177): ARHGEF12, CCDC85C, TMPRSS7, HSP90AA1, MYBPC2, CACNG8, PTOV1, NUP62, AEBP2, KASH5, GSE1, KLF12, EML1, DSCAML1, SENP5, RDH12, IRF8, SHANK1, WDR20, SLC24A4, MYH14, PPP2R5C, FBLN5, IL4I1, FOXN3, ASPDH, TBC1D17, FCGRT, TTC8, WRNIP1, GMDS, MELTF, SERPINB9, ZBED2, RIN3, CD96, PPIF, PLEKHH1, ARG2, CD3G, PRKCG, ANXA11, PPP1R2, FXYD6, PIH1D1, SCN4B, JOSD2, GARIN5A, ADM5, POU2F3, NECTIN3, PNKP, BCL2L12, IL10RA, CAPZA3, ZNF839, KMT2A, TMPRSS4, VN1R4, MPZL3, RAD51B, RPL13A, PIGZ, SLC9C1, TC2N, ATF5, DYDC2, GFY, FOXC2, PLCXD2, POLD1, PTH2, TECTA, VRK3, TSKS, ZNF473, TMEM229B, KIAA0825, PIGH, BCL11B, CD3D, SERPINB1, APOD, RRAS, DPRX, XXYLT1, DYDC1, MOK, SH2D4B, OAF, AKT1S1, SLC17A7, PRXL2A, TLCD5, ALDH16A1, SFTPD, IRF3, AP2A1, PLEKHA5, NR1H2, PRRG2, IZUMO2, EMC8, GCSAM, ATP5MG, COX4I1, TSPAN14, PHLDB2, HHIPL1, SETD3, ZFYVE26, VTI1B, ZCCHC24, NAPSA, BDH1, MBL2, FXYD2, MTHFSD, DIO3, CEP164, SPIB, CATSPERB, FOXF1, UBE4A, GRIK4, TMEM254, EMC10, JAML, PRR12, DYNC1H1, PLCZ1, GINS2, DLG1, ABHD10, PRMT1, MPZL2, ARB2A, ATXN3, CPSF2, MED25, SCAF1, LRRC4B, SIGLEC11, TRIP11, ACAP2, TECPR2, MAT1A, SCN2B, MYLK4, FUZ, CD3E, EML5, MYADM, FLT3LG, RCN3, LGMN, ZNF331, CCNK, CACNG7, NOSIP, NLRP12, TMPRSS13, NCBP2, CPT1C, CINP, TBCEL, RDH11, RPS11, CYP46A1, ZMIZ1, FOXL1, TAGLN3, NCKAP5, SYT3, EFCAB11, NR2F1, KLF5

Column: Table_3.xlsx-Sheet1-Gene
Genes (33): TTC8, NUP62, NR1H2, NOSIP, RRAS, PRR12, SYT3, FCGRT, PPP2R5C, FOXN3, SFTPD, MBL2, PNKP, ZMIZ1, POLD1, SPIB, DYNC1H1, CYP46A1, ATF5, FBLN5, HSP90AA1, GRIK4, IRF3, OAF, CPT1C, MYBPC2, DIO3, KLF5, ATXN3, NR2F1, EML1, MAT1A, SLC24A4
